Source: Rummagene, which extracts columns of genes from supplementary tables. Genes are given as human symbols even where the study used another organism, and not in the table's order.

Genes (620): ABCD1, ABCD3, ABRACL, ACAA1, ACAA2, ACADM, ACADVL, ACOT7, ACOX1, ACOX3, ACP3, ACSM4, ACTB, ACTBL2, ACTG1, ACTR1A, ACTR3, ADIRF, AHCY, AHNAK, AK2, ALDH2, ALDOA, ALYREF, ANK3, ANXA1, ANXA4, ANXA5, AP1B1, APOD, APRT, ARF4, ARF6, ARL6IP5, ARL8A, ARL8B, ASPRV1, ASS1, ATG4B, ATG7, ATG9B, ATOX1, ATP5F1A, ATP5F1B, ATP5F1C, ATP5PD, ATP6V1A, ATP6V1B2, ATP6V1E1, ATP7A, BCAP31, BLMH, BRPF1, BTF3, C1QBP, C5orf52, CA2, CALHM4, CALML3, CALML5, CAMSAP1, CANX, CAPG, CAPN12, CARS1, CASP8AP2, CAT, CAVIN3, CD109, CD1A, CD9, CDC42, CDH1, CEP112, CEP250, CFL1, CHAC1, CHD1, CLIC1, CLIC3, CLTC, COL11A1, COMT, COX5A, CPAMD8, CPT1A, CRAT, CRIP2, CRYAB, CS, CSNK1E, CSRP1, CSTB, CTNNA1, CTNNB1, CTNNBIP1, CTNND1, CTSB, CTSD, CXADR, CYC1, CYCS, CYRIA, DARS1, DBI, DDX53, DECR1, DHCR7, DHX9, DNAAF5, DNAJB6, DNASE1L2, DOP1A, DSC1, DSC3, DSG4, DSP, DST, DSTN, DUSP14, DYNC1H1, EBP, ECHDC1, ECHS1, EDF1, EEF1B2, EEF1D, EEF1G, EEF2, EIF2S1, EIF2S2, EIF3A, EIF3I, EIF4ENIF1, EIF6, ELOVL3, EMP2, ENDOD1, ENDOU, ENGASE, ENO1, ERH, ERMP1, F11R, FABP4, FABP5, FAHD1, FAM184A, FARP2, FASN, FASTKD1, FBP1, FH, FIS1, FSCN1, G6PD, GAN, GAPDH, GBA1, GCC1, GDI1, GDI2, GDPD3, GFAP, GGA1, GGCT, GGH, GIPC2, GJA1, GJB2, GLRX3, GLTP, GNGT2, GOT2, GPI, GPNMB, GPRC5D, GSDMA, GSTP1, H1-0, H1-2, H1-5, H2AX, H3-7, H4C1, HACL2, HADHA, HADHB, HAGH, HDAC5, HEPHL1, HEXB, HINT1, HIP1R, HK1, HMOX2, HNRNPA2B1, HNRNPA3, HNRNPD, HNRNPH1, HNRNPH2, HNRNPL, HNRNPM, HNRNPU, HSD17B10, HSD17B4, HSP90AA1, HSP90AB1, HSP90B1, HSPA2, HSPA5, HSPA8, HSPA9, HSPB1, HSPD1, HSPE1, IDH2, IDH3A, IL38, IMMT, IMPDH2, INO80, IQGAP1, JUP, KCNK12, KHDRBS1, KIF5A, KLK14, KPNB1, KRT1, KRT10, KRT13, KRT14, KRT16, KRT17, KRT18, KRT2, KRT20, KRT23, KRT24, KRT3, KRT31, KRT32, KRT33A, KRT33B, KRT35, KRT36, KRT37, KRT38, KRT39, KRT40, KRT5, KRT6B, KRT7, KRT75, KRT80, KRT81, KRT82, KRT83, KRT84, KRT85, KRT86, KRT9, KRTAP1-1, KRTAP1-3, KRTAP1-5, KRTAP10-11, KRTAP10-12, KRTAP10-2, KRTAP10-3, KRTAP10-5, KRTAP10-6, KRTAP10-7, KRTAP10-8, KRTAP10-9, KRTAP11-1, KRTAP12-1, KRTAP12-2, KRTAP12-3, KRTAP12-4, KRTAP13-1, KRTAP13-2, KRTAP16-1, KRTAP19-1, KRTAP19-3, KRTAP19-5, KRTAP24-1, KRTAP26-1, KRTAP3-1, KRTAP3-2, KRTAP3-3, KRTAP4-1, KRTAP4-11, KRTAP4-12, KRTAP4-2, KRTAP4-3, KRTAP4-4, KRTAP4-5, KRTAP4-6, KRTAP4-7, KRTAP4-8, KRTAP4-9, KRTAP5-1, KRTAP5-2, KRTAP5-3, KRTAP5-4, KRTAP6-1, KRTAP7-1, KRTAP9-1, KRTAP9-2, KRTAP9-3, KRTAP9-4, KRTAP9-7, KRTAP9-8, KRTAP9-9, LAMP1, LAMP2, LAP3, LDHA, LDHB, LGALS1, LGALS3, LGALS7, LGALSL, LMNA, LMNB1, LMNB2, LPCAT3, LRRC15, LY6G6D, LYG2, MACROH2A1, MAP7, MAPK11, MAPRE3, MBD4, MDH1, MDH2, MEMO1, METAP1, METAP2, MGST3, MIF, MSANTD1, MT-CO2, MTCH2, MYCBP, MYH15, MYO18A, NAGK, NBEA, NCCRP1, NCKAP1, NEBL, NEFL, NEU2, NFRKB, NKX1-2, NME1, NONO, NOP58, NPC1, NTHL1, NUBP1, NUP62CL, NUTF2, OTUB1, OTUB2, P4HB, PA2G4, PABPC1, PADI3, PARK7, PARP2, PASK, PCBP1, PCNX3, PDCD6, PDIA3, PDIA6, PEBP1, PERP, PFN1, PGAM1, PGD, PGK1, PHB1, PHB2, PHGDH, PITHD1, PITPNB, PKM, PKP1, PKP3, PLA2G2E, PLB1, PLBD1, PLCD1, PLD3, PLEC, PLP2, PNKD, POLR2H, PPA1, PPIA, PPIB, PPL, PPME1, PPP1R36, PPP1R7, PRDX1, PRDX2, PRDX6, PREP, PRKDC, PROCR, PRSS1, PSAP, PSMA2, PSMA5, PSMA6, PSMB6, PSMD6, RAB10, RAB14, RAB1B, RAB21, RAB7A, RAB9A, RABGGTA, RACK1, RAD18, RAD50, RALGAPA2, RAN, RBM14, RBM3, RGSL1, RIDA, RNASET2, RNH1, RPL10, RPL10A, RPL11, RPL12, RPL13, RPL14, RPL15, RPL18, RPL18A, RPL19, RPL21, RPL22, RPL23, RPL27, RPL28, RPL3, RPL30, RPL31, RPL35, RPL35A, RPL4, RPL5, RPL6, RPL7, RPL7A, RPL8, RPL9, RPLP1, RPLP2, RPS11, RPS12, RPS13, RPS14, RPS15A, RPS16, RPS18, RPS19, RPS2, RPS20, RPS21, RPS23, RPS24, RPS25, RPS28, RPS3, RPS3A, RPS4X, RPS5, RPS6, RPS7, RPS8, RPS9, RPSA, RTF1, RTN3, RTN4, S100A10, S100A11, S100A14, S100A16, S100A3, S100A6, S100A9, SACK1H, SARNP, SART1, SBDS, SBNO1, SCARB2, SCFD1, SCN9A, SDR16C5, SEC23A, SEC23B, SEC24B, SEC24C, SELENBP1, SENP7, SERINC2, SERPINB13, SERPINB5, SFN, SFPQ, SH3BGRL3, SHFL, SIRAL1, SKIL, SLC1A5, SLC25A3, SLC40A1, SLC66A1, SMC3, SMPD3, SNRPD3, SOD1, SPINK5, SPINT1, SPMIP4, SSBP1, SSR4, STAT3, STATH, STOML2, STX12, STX18, SUGP1, SUN2, SYNCRIP, SYNE2, SYNGR2, SYNRG, SYPL1, TACSTD2, TAGLN2, TALDO1, TARS1, TARS2, TCHH, TECR, TFG, TGM1, TGM3, TKT, TKTL2, TM4SF1, TMBIM1, TMED10, TMED2, TMED9, TNFRSF10B, TOLLIP, TPD52, TPD52L2, TPI1, TPP2, TPT1, TRAF3IP3, TRIM25, TRIM29, TSPO, TUBA1A, TUBA1B, TUBA3E, TUBA4A, TUBB, TUBB6, TUFM, TXN, TXNRD1, TYRP1, U2SURP, UBE2L3, UBE2N, UCHL3, UFM1, UQCRC1, UQCRC2, UTRN, VCP, VDAC1, VDAC2, VDAC3, VPS35, VSNL1, WBP2, WFDC8, WNT3, XPO5, YPEL5, YTHDC1, YWHAB, YWHAE, YWHAG, YWHAH, YWHAQ, YWHAZ, ZBTB32, ZNF644, ZNF821
Column: 726_2021_3024_MOESM3_ESM.xlsx-Proteome-Gene_names
Caption: Supplementary file3 (XLSX 10932 KB)

Genes (10): CHD1, DNAAF5, KCNK12, KRT33A, KRT36, KRT83, KRTAP4-9, MYO18A, RAD18, TRAF3IP3
Column: 726_2021_3024_MOESM3_ESM.xlsx-Methyl-Gene_names
Caption: Supplementary file3 (XLSX 10932 KB)

Genes (22): ALYREF, CAVIN3, DNAAF5, HDAC5, INO80, KLK14, KRT33A, KRT36, KRT83, KRTAP4-3, MAPK11, MSANTD1, NFRKB, NKX1-2, PABPC1, RALGAPA2, SPMIP4, SYNRG, TRAF3IP3, TUBA3E, U2SURP, UTRN
Column: 726_2021_3024_MOESM3_ESM.xlsx-Dimethyl-Gene_names
Caption: Supplementary file3 (XLSX 10932 KB)

Paper: PMC9117359
